Paper: PMC7244215
Source: Rummagene, which extracts columns of genes from supplementary tables. Genes are given as human symbols even where the study used another organism, and not in the table's order.

Column: v1.xml-Table_3-Gene
Genes (39): ACTG1, NARS2, SLC17A8, P2RX2, COCH, GPSM2, TNC, MYO15A, OTOGL, LOXHD1, RIPOR2, SMPX, GJB2, SLC26A4, DIAPH1, COL4A6, TBC1D24, GRXCR2, BDP1, KCNQ4, ADCY1, CLIC5, TPRN, HOMER2, CABP2, MET, ELMOD3, CEACAM16, DCDC2, EPS8, TMPRSS3, OSBPL2, USH2A, CLDN14, TMEM132E, STRC, TSPEAR, TECTA, KARS1
